Source: Rummagene, which extracts columns of genes from supplementary tables. Genes are given as human symbols even where the study used another organism, and not in the table's order.

Genes (19): ALKBH5, RBM15, FTO, RBMX, METTL3, YTHDF3, VIRMA, YTHDC1, LRPPRC, YTHDC2, FMR1, ZC3H13, HNRNPC, YTHDF1, HNRNPA2B1, IGFBP2, METTL16, METTL14, IGFBP3
Column: 41598_2022_5797_MOESM3_ESM.docx-0-Supplementary_Table_2_Correlation_between_m6A_regulatory_genes_and_related_lncRNAs
Caption: AML samples showed significantly higher expression of METTL3, METL14, METTL16, ZC3H13, RBM15, RBM15B, YTHDC1, YTHDC**2**  Supplementary Table 2

Paper: PMC8810799
